Paper: PMC7217837
Source: Rummagene, which extracts columns of genes from supplementary tables. Genes are given as human symbols even where the study used another organism, and not in the table's order.

Column: 41389_2020_232_MOESM2_ESM.docx-0-Gene_Name
Caption: value = 0.53, p value = 2.94e−12, Matlab correlation function; Fig. 5a, Supplementary Table **S1**  Supplement Table S1
Genes (462): GPC5, S100A1, AMZ2, FOXK2, PCDHB3, RAD51B, TIPRL, TGM5, DEFB109B, SMIM11, LAD1, CMTM7, FKRP, DBX1, COX20, ZNF177, NGEF, AVPI1, FOXD3, TIGD1, GPR45, MGP, ARMCX2, ENPP6, PCDHGA1, MYO18A, RCN1, DRC9, CFTR, TPI1, KIF20A, BIRC7, UCK2, GABRP, CA6, HEBP2, GAPDH, PCDHA6, RAB3A, DAGLA, RIPK2, HAUS8, PTH2R, SYCN, H1-7, GOLGA6C, OR5T2, CSTPP1, ISM1, MRPS30, LRFN1, TTLL13, NTN3, PDE6D, ITGB4, GPT, SAP30BP, CIMIP2C, SMO, TUSC3, OR8J1, KCNN4, FN3KRP, CYCS, DESI1, SUMO4, RGS2, CLDN10, THAP4, EIF5A, SUMO2, DPCD, C19orf53, ATL2, CDK7, PGAM2, OTUB2, VWC2, JPH1, CLIP4, EIF3CL, RHBDF2, HMGN5, NR1I3, SERPINA3, CLK2, TRIM47, ABRACL, FZD7, SNORC, YIPF2, FAM20C, TNNI1, MPV17L2, POU6F2, KRTAP3-2, RPL36A, ST8SIA5, KRTAP5-1, MALL, ZSWIM4, ANGPTL4, ZC3H15, MKRN3, SSPN, SUPT7L, DLGAP1, NUP37, CPAMD8, MRPL34, NR1D1, GRIK2, TAC3, DTNB, PTMA, BBOX1, SCO1, KRTAP1-1, LRP8, METTL5, OR51I1, RRAS2, CRACD, GET1, TCP1, ADORA2B, RIPK4, DEFB1, WDR75, TRIM43, SULT1C4, P2RX2, NOL11, PDGFRA, VCF1, ETV6, IER3, PSMG1, PLXDC2, BHLHE41, DNASE1L2, ATP2A1, P3H3, RPL38, SPATA7, THUMPD2, PPL, ATP5PD, LAMTOR5, SPATA12, RCOR2, SALL3, UBALD2, COG1, TFG, ARG2, OR8K5, MT1F, NR2C2AP, XDH, MRPL39, ZNF750, PLAGL1, CXCL16, PFN2, ERG28, CT83, IFNGR2, SCGB3A1, FZD8, COX10, FKBP9, PAPSS1, BTG3, SUSD4, PFDN6, TFB1M, CCT3, MPZL1, TEAD2, FOLR1, DKK4, RASGEF1B, SERPINB2, POU3F4, TIGD2, ACYP2, KARS1, HPRT1, SERPINB10, TRIM55, CLDN6, PRKAR1B, R3HDM1, PIMREG, SYT8, CEP55, C5orf46, ILF3, FTMT, PIAS2, CSNK1D, DYNLT1, SH3YL1, NUP42, MRPL18, VWDE, RTL8A, TMEM242, PRKAR1A, VSNL1, SLC6A14, CRABP2, ENTREP3, NDST3, ACTG1, FBLN5, CHERP, CRIPT, WDR45B, SUN1, RWDD2B, OSMR, RRP1B, SLC24A5, COL27A1, KHDRBS3, ERH, C19orf73, PPP1R7, ADI1, NHSL1, MAGED1, FOXD1, NME4, DMRTB1, PRKRA, LYG1, LGTN, OR2T11, LSM4, PSMD12, DDA1, MRPL3, SLC6A16, COPS7B, RAB40B, PCDHB9, HAX1, MFSD6L, DNAAF5, MARS2, MMACHC, PCDHB10, OSBPL3, EIF2B2, PRMT2, ECEL1, MIX23, TPD52L1, VN1R2, MMP7, TSPAN12, TOMM5, H3-3A, DYRK4, MRPL36, IGFL4, KRTCAP3, EXOC7, KRTAP5-9, EDN3, CHAC2, TCEAL9, FARSB, PIK3CA, H3-3B, JPT1, ARL16, KXD1, KCNMB2, TLCD3A, YAE1, LDOC1, C1RL, MAST1, METTL23, MGST3, KRTAP5-7, FGFRL1, PDK3, WIPI1, ADAT2, ZNF716, PROM1, TRDN, UBE2Q1, RASAL2, GPRASP3, AREL1, C9orf40, NANOS3, COX19, RNF175, ALDH18A1, HOMER2, ZMAT3, FANCL, CYP2W1, BFAR, FBN3, UGP2, ORMDL1, SYT16, KLHL7, VNN1, OR5AU1, TOMM34, PTX3, NPAP1, MDFI, ELOVL6, IRX1, LPL, TAL2, GMDS, OR5T1, ZBED11, PAM, BACE2, ACOX1, AIG1, C6orf15, ZNF165, MRPL58, YBX3, SEPTIN9, C1QTNF1, ITGB3BP, S100A13, TMEM200A, ULBP2, RAVER1, B4GALNT4, EFNA5, KCTD13, KPNA2, CADM4, PCDHGB5, UST, OR10S1, NPY, MED26, HMGCLL1, MORF4L2, NOS1, CDK2AP1, ARHGEF10, NFIX, C1GALT1, APP, PFDN2, IRX2, POLR3G, NRN1, DCD, MBD5, CMTM2, OR8K3, NDUFA7, DNAJC24, RCC2, TSPAN6, B3GNT9, EVPL, PLRG1, GINS2, EHHADH, TM4SF1, PAK3, HJURP, DUSP23, UROC1, KRTAP5-10, WBP2, WTAP, SFXN1, ACP7, LRRN1, ZDHHC14, BCAS2, SPINT1, LRMDA, ARMCX5, UBA52, SPACA3, GPR161, FAM3D, PTCHD4, NARF, EIF4A3, VRK2, FAM171B, KCNMB3, THADA, YWHAE, PRSS16, SIPA1L1, CCL28, SLC7A5, SRP68, EHBP1, FN3K, KLHL26, COA5, COL9A3, TRIM65, FRAS1, TFCP2L1, ELAVL1, OLFM2, RPP21, FDCSP, GRHL3, CAPN6, TNP1, KCNK5, MTNAP1, SLC25A19, GABRA5, GTF2H5, GSK3A, TRO, GNL2, AFF2, FOXC1, MCTP2, ITGB8, CHRNB1, ARHGEF19, LRRTM4, CNKSR1, ZNF85, ORC4, ZPLD1, HDAC8, CSN3, LIPG, UBE2O, SLC26A4, CMSS1, CXorf51A, TATDN3, NECTIN4, EIF3M, GTPBP3, KIF1A, PDGFA, DDX39A, STK26, CD9, TMCO6
